Paper: PMC13573495
Source: Rummagene, which extracts columns of genes from supplementary tables. Genes are given as human symbols even where the study used another organism, and not in the table's order.

Column: v1.xml-Table_4-Strategy
Genes (7): CD47 CSF1R TREM2 CCR5 CD40 CCR2 TLR7
